Paper: PMC5940817
Gene lists read by software from the paper's tables and supplementary files (Rummagene). Names were converted to human gene symbols, whatever the organism studied; row order is not kept.

Column: 41598_2018_25516_MOESM3_ESM.xlsx-Sheet1-Additional_mitochondrial_DNA_influences_the_interactions_between_the_nuclear_and_mitochondrial_genomes_in_a_bovine_embryo_model_of_nuclear_transfer
Caption: TSA, 454 out of the 894 DEGs were upregulated (FDR < 0.05, Supplementary File **2**)  Supplementary File 2
Genes (876): ABCA3, ABCC1, ABCF3, ABHD12, ABHD17B, ABR, ACAD11, ACADVL, ACO2, ACTB, ACTN1, ACTN4, ACTR2, ACTR3, ADA, ADAM9, ADCY9, ADRM1, AFF1, AGPS, AKT1S1, AKT3, ALAS1, ALDH4A1, ALDH9A1, ALDOA, ALKBH7, AMD1, ANKRD26, ANKRD28, ANKRD52, ANXA3, ANXA5, ANXA6, AP1B1, AP1S2, AP2A1, AP3D1, AP3S1, AP5S1, APC, APH1A, APP, APRT, ARF4, ARHGAP31, ARHGDIA, ARHGEF5, ARID4A, ARL14EP, ARL2, ARL6IP6, ARMC9, ARPP19, ARRB2, ASF1A, ASRGL1, ATAD1, ATAD2B, ATMIN, ATN1, ATP13A3, ATP1A1, ATP5F1B, ATP5F1D, ATP6AP2, ATP6V0D2, ATP6V1A, ATXN2L, AZIN1, B3GNT3, B3GNT5, B3GNT6, BAHD1, BAIAP2, BAP1, BAZ2A, BAZ2B, BCKDK, BCL2L1, BCL9L, BCLAF1, BEND3, BIN1, BLOC1S1, BLTP3B, BMP2K, BMPR1A, BOD1L1, BOK, BRD3, BRD7, BRWD1, BSG, BTF3, C1GALT1, C2CD2, CACNA2D1, CALCOCO1, CALM2, CAMSAP3, CAPN5, CAPNS1, CAPZA2, CAPZB, CASKIN2, CBLL1, CBR4, CBX3, CCAR1, CCDC120, CCDC124, CCDC28B, CCDC59, CCDC91, CCNE2, CCNF, CCNG1, CCT3, CD2AP, CD63, CDC25A, CDC27, CDC37, CDC42BPA, CDC42EP1, CDC7, CDH1, CDIPT, CDK11B, CDK13, CDK5RAP2, CDKN3, CDS2, CDV3, CEBPZ, CEP135, CEP162, CEP170, CEP290, CEP83, CEP95, CERS3, CFL2, CGGBP1, CHD1, CHD9, CHID1, CHMP2B, CHORDC1, CIAO2A, CINP, CISD2, CKAP2L, CKB, CLCN3, CLDN10, CLIC4, CLINT1, CLIP1, CLK1, CLN6, CLPP, CLTB, CLTC, CMTR1, CNOT4, CNOT6, CNOT7, CNTNAP1, COA4, COL17A1, COLGALT1, COMMD9, CORO7, COTL1, COX7B, CPNE2, CRAMP1, CREG1, CRIPT, CSNK1G3, CSTF3, CTNNBL1, CTSA, CTSD, CXXC1, CYC1, CYCS, DAB2IP, DAG1, DBN1, DCAF11, DCAF7, DCTN6, DCUN1D4, DDB1, DDHD1, DDX41, DDX5, DDX6, DHFR, DHPS, DHRS11, DIS3L2, DKC1, DMAP1, DNAH2, DNAJA1, DNAJB4, DNAJB9, DNAJC2, DNAJC3, DNALI1, DNM2, DNMT3B, DNTTIP2, DOLK, DPF2, DSC2, DSG2, DSP, DTD1, DTNB, DUS2, DYNC1H1, DYNC2I2, DYNLL2, DYNLT3, DYRK1A, DZIP3, ECSIT, EDC3, EEF1G, EEF2, EFTUD2, EGR1, EHD1, EHMT1, EHMT2, EIF2A, EIF3A, EIF3B, EIF3CL, EIF3D, EIF3I, EIF3L, EIF4A2, EIF4E3, ELF1, ELL2, ELOC, ENPP5, EOGT, EPB41L4A, EPC2, EPN2, ERC1, ERCC2, ERO1A, ESF1, ESPL1, ESRP2, ESRRA, ETAA1, FABP5, FAM117A, FARP1, FASN, FBXO11, FBXO5, FCHO2, FEM1A, FGD1, FGFR4, FGGY, FHL3, FIP1L1, FKBP1A, FKBP9, FLNB, FLNC, FN1, FNDC3B, FOLR3, FOXO4, FOXP4, FTSJ1, FURIN, GALNT1, GALNT3, GALT, GAPDH, GATAD2A, GCC2, GDPD5, GEN1, GIGYF2, GIN1, GLG1, GLMP, GLS, GNA11, GNAI3, GNAS, GNB4, GNE, GNL1, GNMT, GOLGA4, GOLIM4, GPANK1, GPAT4, GPR137, GPX1, GPX2, GSK3A, GSN, GTF2A1, GTF3C1, GYS1, H2BC5, H3-3A, HAT1, HERC4, HIF1A, HIP1, HLTF, HMGA1, HNRNPA1, HNRNPA2B1, HNRNPA3, HNRNPDL, HNRNPH3, HNRNPUL2, HSP90B1, HSPA4, HSPA5, HSPB6, HTATSF1, IBTK, ID1, IDH3B, IER3IP1, IFITM3, IFRD1, IFT74, IGF2BP1, IGFBP5, IGSF3, ILF3, INPP5D, INTS1, INTS3, IP6K1, IPO4, IQGAP3, ITGA5, ITPR1, JMJD1C, JUP, KANSL3, KAT5, KCMF1, KDM5C, KIF18B, KIF20B, KIF21A, KLHL2, KLHL20, KLK5, KLK6, KMT2E, KRCC1, KRR1, KRT8, KRT80, KTN1, L3MBTL2, LAMP1, LAMTOR2, LAMTOR3, LAPTM4A, LARGE1, LARP4, LARP7, LATS1, LCORL, LGALS9, LHPP, LIG1, LIN54, LIN7C, LMBRD2, LMNB2, LNPK, LRRC40, LSM14A, LUC7L3, LZTS3, MAF1, MAGI3, MAGT1, MAL2, MAP2K2, MAP3K7, MASTL, MAT2A, MBNL1, MCC, MCFD2, MCM3, MCRS1, MDFIC, MED25, MEF2D, METTL17, MGAT1, MGLL, MIA2, MICALL1, MIER1, MITD1, MLEC, MLXIP, MLXIPL, MMP12, MOB4, MORC2, MOSPD1, MOSPD3, MOV10, MPRIP, MRM1, MRPL38, MRPL46, MRPL54, MRPS34, MSL3, MSMO1, MSRB1, MTA2, MTDH, MTFR2, MTHFD1L, MTHFR, MTIF3, MVK, MVP, MXD1, MYADM, MYBL2, MYCBP, MYH9, MYL9, MYO1C, MYSM1, NACC1, NAMPT, NBN, NCAPD2, NCOA1, NDRG1, NDUFA5, NDUFB9, NDUFV1, NEMF, NEURL4, NFU1, NHLRC2, NIPSNAP3A, NLGN2, NLRX1, NMD3, NOLC1, NOP58, NPC1, NPL, NPM1, NR2C2AP, NRAS, NSA2, NSMCE3, NSRP1, NT5C3A, NUCB2, NUCLEOLIN, NUDC, NUMA1, NUP54, NUS1, OCIAD1, ODF2L, OGT, ORC4, OSTC, PAF1, PAK1, PAPOLA, PARP1, PCDH1, PCED1B, PCMTD1, PCNP, PCNX3, PDCD10, PDCD11, PDP1, PDPR, PDXK, PEDS1, PES1, PFAS, PFKFB4, PFKL, PGD, PGM1, PHAX, PHC1, PHF23, PHF3, PHRF1, PI4K2B, PIAS1, PIAS4, PICALM, PIGK, PIGN, PIK3CA, PIK3R2, PIP5K1C, PKIA, PKM, PLEKHG3, PLEKHM2, PLK1, PLOD3, PLSCR1, PLXNB2, PNISR, PNPLA6, PNRC2, POLA2, POLDIP3, POLR2H, POLRMT, POMT2, POP7, POU5F1, PPHLN1, PPIA, PPIG, PPIL4, PPIP5K2, PPP1R12A, PPP1R15A, PPP2CB, PPRC1, PPWD1, PQBP1, PRDM10, PRDM14, PRKAA1, PRKAB1, PRKAR1A, PRKCZ, PRODH, PRPF39, PRPF6, PRPF8, PRPSAP1, PRRC2A, PRRC2C, PRRG4, PSKH1, PSMC1, PSMD12, PTBP2, PTGES, PTGR2, PTGS2, PTK7, PTOV1, PTP4A2, PTPN12, QSER1, RAB1B, RAB21, RAB3IP, RAB6A, RAB8B, RAD23B, RAD50, RALY, RAN, RAP1A, RAP1GDS1, RAP2C, RAPGEF1, RASA1, RASA2, RASSF5, RAVER1, RBBP6, RBBP8, RBFA, RBM10, RBMX2, RCOR2, RECQL4, REEP3, REEP5, RESF1, REV3L, RHOA, RHOB, RHOQ, RHOV, RICTOR, RIDA, RNASEH2A, RND3, RNF123, RNF220, RNF40, RNF41, RNFT1, RNPC3, ROCK2, RPAP3, RPL17, RPL18, RPL23A, RPL29, RPL7, RPL8, RPLP1, RPS15A, RPS2, RPS3, RPS6, RPS6KA1, RPS9, RPSA, RPTOR, RRAS2, RRP12, RSU1, S100A11, S100A16, SACK1B, SASS6, SBNO2, SCAMP4, SCARB1, SCEL, SCYL1, SCYL2, SDCBP, SEC14L1, SEC23A, SEC62, SEC63, SEL1L, SENP6, SEPTIN7, SERGEF, SERINC2, SETD1A, SF3A2, SF3B1, SF3B2, SFT2D1, SGO2, SGSM3, SH3GL1, SHB, SHCBP1, SHROOM3, SIDT2, SINHCAF, SIRT7, SKA2, SLAIN2, SLC25A1, SLC25A20, SLC25A36, SLC25A6, SLC29A1, SLC30A1, SLC35A1, SLC35A3, SLC39A14, SLC44A2, SLC46A1, SLC5A11, SLC61A1, SLC66A3, SLC71A1, SLC7A4, SLC7A5, SLC7A8, SLK, SMAD5, SMAD7, SMARCA4, SMC3, SMC4, SMG5, SMIM19, SMYD5, SNAP23, SND1, SNIP1, SNRNP200, SNRNP25, SNRPB2, SNX10, SNX11, SNX29, SNX4, SOD1, SPATA2, SPIC, SPIN1, SPNS1, SPRYD4, SPTAN1, SREK1, SREK1IP1, SRF, SRFBP1, SRP19, SRP72, SRSF11, SRSF2, SSB, STEAP3, STX12, STX4, SUMO1, SUPT5H, SUPT6H, SUSD2, SWAP70, SYMPK, SYNE2, SYNGR2, TAB2, TAF1B, TAF1D, TAGLN2, TANK, TAPBP, TASOR, TAX1BP1, TBC1D17, TBCE, TBK1, TBL2, TES, TFE3, TFIP11, TGM2, THAP5, THOC1, THOC2, THOC6, THOC7, THRAP3, TIMM44, TIMP1, TIMP2, TKT, TLE3, TMED1, TMED2, TMED5, TMEM127, TMEM219, TMEM33, TMEM41B, TMEM68, TMEM86A, TMOD3, TMSB4X, TNS1, TOB1, TONSL, TOP1, TPM4, TPR, TPT1, TRAM2, TRAPPC12, TRIM32, TRRAP, TSEN54, TSPAN13, TTC7A, TTK, TTYH2, TUBGCP5, TUFM, TUT4, TWSG1, U2AF2, UACA, UBE2D3, UBE2J1, UBL7, UBR4, UFL1, ULK1, UPF3B, UQCRB, URB1, USO1, USP1, USP16, USP22, USP3, USP45, UST, VAT1, VEZF1, VMA21, VPS29, VPS35, VPS51, VPS54, WASF1, WASF2, WASHC1, WASHC3, WBP4, WDR18, WWOX, XAB2, XPNPEP2, XPO1, XRN1, YES1, YPEL5, YTHDF1, YWHAQ, ZBTB1, ZBTB48, ZC3H10, ZC3H11A, ZC3H15, ZC3H4, ZCRB1, ZDHHC6, ZFP36L2, ZFYVE16, ZFYVE26, ZKSCAN5, ZMYM1, ZNF215, ZNF22, ZNF280B, ZNF335, ZNF408, ZNF470, ZNF48, ZNF570, ZNF583, ZNF592, ZNF638, ZNF644, ZNF677, ZNF740, ZNRD2, ZP2, ZRANB2

Column: 41598_2018_25516_MOESM2_ESM.xlsx-Sheet1-Additional_mitochondrial_DNA_influences_the_interactions_between_the_nuclear_and_mitochondrial_genomes_in_a_bovine_embryo_model_of_nuclear_transfer
Caption: miNT and SCNT blastocysts derived from depleted cells cultured in the absence of TSA, **1**  Supplementary File 1
Genes (502): ABHD17B, ACSF2, ACTB, ACTN1, ACTN4, ACTR2, ADAM9, ADSS2, AEBP2, AGGF1, AKT1S1, AMD1, ANKIB1, ANXA3, AP3S1, APC, ARF4, ARF5, ARHGAP12, ARHGDIA, ARL15, ARL5A, ARPP19, ARRDC3, ASF1A, ATAD1, ATP1A1, ATP5F1B, ATP6AP2, ATP6V1A, ATXN2L, AZIN1, BAZ2B, BCL10, BCL2L1, BCL3, BCL9L, BEND3, BIRC3, BLTP3B, BNIP3, BRWD1, BSG, CACNA1D, CALB1, CALM2, CAPZA2, CAVIN1, CBR4, CBX3, CCAR1, CCDC22, CCDC59, CCDC71, CCDC91, CD2AP, CD47, CDC27, CDC42, CDCA7, CEBPZ, CEP135, CEP290, CEP83, CEPT1, CFL2, CHD4, CHORDC1, CHPT1, CIAO2A, CISD2, CKAP2L, CKB, CLIC4, CLIP1, CLTB, CLTC, CMPK1, CMTR1, CNOT7, CNTNAP1, COG6, CREB3L1, CRELD1, CRIPT, CSNK1G3, CTSD, DAB2IP, DBN1, DDB1, DDHD1, DDX28, DDX5, DDX56, DDX6, DGKZ, DNAJB4, DNAJC2, DNALI1, DNM2, DNTTIP2, DPF2, DPY30, DRAM2, DSC2, DSG2, DUS3L, DYNC1H1, DYNC2I2, DYNLT3, DZIP3, E2F1, EEF1G, EIF3CL, EIF3D, EIF4E3, ELOC, ENDOU, EPC2, ERCC2, ERO1A, ESRP2, ETAA1, FABP5, FAM120A, FAM3C, FBXL3, FEM1A, FERMT2, FKBP1A, FKBP9, FLNB, FNDC3B, FOXP4, FPGS, FUT8, G2E3, GALNT1, GALNT3, GALT, GAPDH, GATAD2A, GCC2, GCSH, GDPD5, GEN1, GIGYF1, GMFB, GNAI3, GNB4, GNG12, GOLGA4, GOLM2, GOLPH3, GPAT4, GPR137, GPX2, H1-2, H2AX, HAUS2, HDAC5, HEXA, HEXIM2, HIF3A, HMGA1, HMGN1, HNRNPA1, HNRNPA2B1, HNRNPA3, HNRNPDL, HNRNPUL2, HSD17B12, HSP90B1, HSPA5, HTATSF1, HYOU1, IARS1, ID1, ID2, IER3IP1, IGF2BP1, INTS3, IPMK, IRF1, ITCH, ITGA5, JMJD1C, JUP, KCTD9, KDM4A, KIF20B, KIF21A, KLF5, KLHL2, KRI1, KRR1, KRT80, KTN1, LAMTOR3, LAPTM4A, LARGE1, LARP4, LARP6, LEPROT, LIG1, LIN7C, LMBRD2, LNPK, LPCAT2, LRRC4, LRRC40, MADD, MAGI3, MAGT1, MAPK8, MASTL, MAT2A, MBD3, MBLAC2, MDFIC, MEA1, MET, METAP1, MFN1, MIER1, MIF, MIX23, MKS1, MLST8, MMGT1, MOSPD1, MOSPD3, MOV10, MPZL2, MRPL42, MRPS10, MRPS2, MRPS25, MRPS34, MSI2, MSMO1, MTFP1, MTFR2, MXD1, MYH9, MYL9, MYO1C, NCK1, NCOA1, NDFIP2, NDUFA10, NDUFV1, NEBL, NFU1, NOP58, NPL, NPM1, NRAS, NSA2, NUCB2, NUDC, NUMA1, NUP54, NUS1, OSTC, PACS1, PAF1, PAPOLA, PAPOLG, PARP1, PDCD10, PDCD7, PDIA3, PDIA6, PDP1, PDPR, PGAP1, PGLS, PGM2, PHAX, PHF23, PHRF1, PI4K2B, PIK3CA, PIP5K1C, PKIA, PLAC8, PLEKHF2, PLK1, PLOD3, PLSCR1, PMS1, PNISR, PNPLA6, PNRC2, POLDIP3, POLK, POLR2A, POP7, PPIG, PPP1R12A, PPP1R14A, PPP2CA, PPP2R5D, PPP6R3, PPRC1, PPWD1, PRDM14, PRDX2, PRDX3, PRPF6, PRPF8, PRPSAP1, PRRG4, PSMA3, PSMD12, PTGR2, PTGS2, PTK7, PTOV1, PTPN23, RAB18, RAB21, RAB6A, RAB8B, RABGGTB, RAD50, RAN, RAP1A, RAP1GDS1, RASA2, RBBP6, RBBP8, RBM47, RCOR2, RECQL4, REEP3, REEP5, RESF1, REXO1, RFXANK, RHOC, RICTOR, RIDA, RIMKLB, RNASEH2A, ROCK2, RPL17, RPL22L1, RPL23A, RPL28, RPL7, RPS15A, RPS2, RPS3, RPS6, RPS6KB1, RRAS2, RRP9, RSRC2, RSU1, RUVBL2, S100A14, S100A16, SASS6, SBDS, SCAMP2, SCAMP4, SCD, SCEL, SCNN1A, SCP2, SDCBP, SEC24A, SEC61A2, SEC62, SEL1L, SELENOP, SEPTIN7, SF3A1, SF3B1, SFMBT2, SFT2D1, SGO2, SH3YL1, SIDT2, SINHCAF, SLC25A19, SLC2A8, SLC30A1, SLC30A5, SLC35A3, SLC38A2, SLC46A1, SLC66A3, SLC6A8, SLC71A1, SLC7A8, SLK, SMAD5, SMC3, SMC4, SMG5, SMIM14, SMIM19, SMPD1, SMYD5, SNAP23, SND1, SNRNP200, SNRNP25, SNX4, SPIN1, SREK1, SREK1IP1, SRGAP2, SRP72, SRPX2, SRSF2, SRSF5, SSB, STEAP3, STIL, STRADB, STX12, SUMO1, SUPT5H, SUPT6H, SYN3, SYNE2, SYPL1, TAF1D, TAGLN2, TASOR, TAX1BP1, TFAM, TFEB, TFG, TFIP11, TGM2, THAP5, THOC1, THOC2, THOC7, TIMP1, TKT, TLE3, TMED2, TMED5, TMEM201, TMEM33, TMEM41B, TMEM70, TMF1, TNFRSF9, TOB1, TONSL, TOP1, TPGS2, TPRG1L, TPT1, TRIM59, TRPM7, TSKU, TUFM, TUT4, TXNDC16, U2AF2, UACA, UBA5, UBA6, UBE2D3, UBE3A, UBLCP1, UBOX5, UBR4, UPF3B, UQCRB, USO1, USP45, USP8, VAT1, VPS26A, VPS29, VPS35, VPS51, VPS54, WASHC1, YES1, ZBTB48, ZDHHC13, ZDHHC6, ZFYVE16, ZMYM1, ZNF205, ZNF24, ZNF335, ZNF408, ZNF570, ZNF583, ZNF638, ZRANB2

Column: 41598_2018_25516_MOESM5_ESM.xlsx-Sheet1-Additional_mitochondrial_DNA_influences_the_interactions_between_the_nuclear_and_mitochondrial_genomes_in_a_bovine_embryo_model_of_nuclear_transfer
Caption: DEGs from the three comparison groups. There were 158 common DEGs, which consisted of 1**4**  Supplementary File 4
Genes (156): ABHD17B, ACTB, ACTN1, ACTN4, AMD1, AP3S1, APC, ARF4, ARPP19, ATAD1, ATP1A1, ATP5F1B, BCL2L1, BSG, CCAR1, CCDC59, CCDC91, CD2AP, CDC27, CEBPZ, CEP135, CEP290, CEP83, CHORDC1, CIAO2A, CKB, CLIP1, CRIPT, CSNK1G3, DDX5, DNAJB4, DNAJC2, DNM2, DNTTIP2, DYNC1H1, DYNLT3, DZIP3, EIF4E3, EPC2, ERO1A, FABP5, FEM1A, FKBP1A, FLNB, GDPD5, GNAI3, GNB4, GOLGA4, HMGA1, HNRNPA2B1, HSP90B1, HSPA5, HTATSF1, ID1, JMJD1C, KIF20B, KLHL2, KTN1, LARP4, LIN7C, LNPK, MAGI3, MAT2A, MOSPD1, MOSPD3, MXD1, MYH9, MYL9, MYO1C, NOP58, NPM1, NRAS, NSA2, OSTC, PAPOLA, PDCD10, PDP1, PDPR, PHAX, PIP5K1C, PNISR, PNRC2, POP7, PPIG, PPP1R12A, PRDM14, PRRG4, PSMD12, PTGR2, RAB21, RAB6A, RAD50, RAN, RAP1A, RASA2, RBBP6, RBBP8, REEP3, RICTOR, RIDA, RNASEH2A, ROCK2, RPL17, RPL23A, RPL7, RPS15A, RPS3, RPS6, RRAS2, RSU1, S100A16, SCEL, SDCBP, SEPTIN7, SGO2, SINHCAF, SLC66A3, SLC71A1, SMAD5, SMC4, SMIM19, SND1, SREK1, SSB, STEAP3, SUMO1, SYNE2, TAF1D, TAGLN2, TASOR, TAX1BP1, TFIP11, THAP5, THOC2, THOC7, TMED2, TMED5, TMEM33, TMEM41B, TOB1, TOP1, TPT1, TUT4, UACA, UBE2D3, UBR4, UPF3B, UQCRB, USO1, VPS35, VPS51, YES1, ZDHHC6, ZMYM1, ZNF638, ZRANB2

Column: 41598_2018_25516_MOESM4_ESM.xlsx-Sheet1-Additional_mitochondrial_DNA_influences_the_interactions_between_the_nuclear_and_mitochondrial_genomes_in_a_bovine_embryo_model_of_nuclear_transfer
Caption: miNT and SCNT blastocysts derived from depleted cells cultured in the presence of TSA, 1**3**  Supplementary File 3
Genes (390): ABCF3, ABHD12, ABHD17B, ACADVL, ACER3, ACTB, ACTN1, ACTN4, ALDH4A1, AMD1, ANKRD1, ANKRD26, ANXA6, AP1S2, AP3S1, AP5S1, APC, APRT, ARF4, ARID4A, ARL2, ARMC9, ARPP19, ARRB2, ASRGL1, ATAD1, ATP13A3, ATP1A1, ATP5F1B, ATP6V0D2, B3GNT6, B4GALT6, BAP1, BCAP29, BCL2L1, BCLAF1, BLOC1S1, BMPR1A, BOD1L1, BRD7, BSG, C1GALT1, CAPZB, CCAR1, CCDC59, CCDC91, CD2AP, CD9, CDC27, CDC73, CDH1, CDIPT, CDK13, CEBPZ, CEP135, CEP162, CEP170, CEP290, CEP83, CGGBP1, CHD1, CHD9, CHID1, CHORDC1, CHSY1, CIAO2A, CKB, CLIP1, CLN6, CNN3, CNOT4, CNOT6, COMMD9, CORO7, COTL1, CRAMP1, CRIPT, CSNK1G3, CYCS, DCPS, DCTN6, DCUN1D4, DDX5, DHFR, DHRS11, DLX4, DMAP1, DNAJA1, DNAJB11, DNAJB4, DNAJB9, DNAJC2, DNM2, DNMT3B, DNTTIP2, DOLK, DSP, DYNC1H1, DYNLL2, DYNLT3, DZIP3, EFTUD2, EIF2A, EIF3A, EIF4E3, ELF1, ELL2, EOGT, EPC2, ERC1, ERO1A, ESF1, ESRRA, FABP5, FASN, FBXO11, FBXO5, FCHO2, FEM1A, FGD1, FHL3, FIP1L1, FKBP1A, FLNB, FN1, FNBP1, FOLR3, GCGR, GDPD5, GIN1, GLG1, GLIPR2, GNAI3, GNB4, GOLGA4, GTF2A1, HERC4, HIF1A, HIP1, HLTF, HMGA1, HNRNPA2B1, HNRNPH3, HSP90B1, HSPA5, HTATSF1, IBTK, ID1, IFT74, IGFBP5, IGSF3, INPP5D, INTS13, JAKMIP2, JMJD1C, KDM5C, KIF20B, KLF12, KLHL2, KLHL20, KMT2E, KTN1, L3MBTL2, LAMP1, LARP4, LARP7, LCORL, LIN7C, LNPK, LPGAT1, LUC7L3, MAF1, MAGI3, MAT2A, MBNL1, MCC, MED25, MGAT1, MGLL, MITD1, MNMIP1, MOB4, MOSPD1, MOSPD3, MPRIP, MRM1, MRPL46, MRPL54, MSL3, MSRB1, MTDH, MTHFD1L, MXD1, MYCBP, MYH9, MYL9, MYO1C, MYSM1, NAMPT, NBN, NCOA4, NEMF, NES, NICN1, NLRX1, NOP58, NPM1, NRAS, NSA2, NSRP1, NUCLEOLIN, NUP214, OCIAD1, ODF2L, OGG1, ORC4, OSTC, PABIR2, PAPOLA, PBX3, PDCD10, PDCD11, PDP1, PDPR, PHAX, PHC1, PHF19, PIAS1, PIK3R2, PIP5K1C, PLEKHM2, PLSCR4, PNISR, PNRC2, POLA2, POP7, PPA1, PPIG, PPIP5K2, PPP1R12A, PPP3CC, PQBP1, PRDM14, PRKAA1, PRPF39, PRRC2C, PRRG4, PSKH1, PSMC1, PSMD12, PTBP2, PTGR2, PTP4A2, PTPN12, PTPRA, QSER1, RAB21, RAB6A, RABGGTA, RAD50, RAN, RAP1A, RASA2, RBBP6, RBBP8, RBM34, RBMX2, REEP3, REV3L, RHOA, RHOQ, RICTOR, RIDA, RNASEH2A, RND3, RNF145, ROCK2, RPL17, RPL23A, RPL7, RPS15A, RPS3, RPS6, RRAS2, RSU1, RTN4, S100A11, S100A16, SCARA5, SCEL, SCYL1, SDCBP, SEPTIN7, SERGEF, SF3A2, SGO2, SGSM3, SINHCAF, SIRT1, SKA2, SLAIN2, SLC25A11, SLC25A20, SLC25A36, SLC31A1, SLC34A2, SLC39A10, SLC39A14, SLC66A3, SLC71A1, SLC7A5, SMAD5, SMARCA4, SMC4, SMIM19, SND1, SNX11, SPRYD4, SREK1, SRFBP1, SRP19, SSB, STEAP3, STUB1, SUMO1, SWAP70, SYCP3, SYNE2, SYNGR2, TAF1D, TAGLN2, TAPBP, TASOR, TAX1BP1, TBCE, TES, TFIP11, THAP5, THBD, THOC2, THOC7, TIMM44, TM4SF1, TMED2, TMED5, TMEM127, TMEM219, TMEM33, TMEM41B, TMEM68, TMSB4X, TOB1, TOP1, TPM4, TPR, TPT1, TSPAN13, TTC7A, TUT4, TXNIP, UACA, UBE2D3, UBL7, UBR4, UCHL3, ULK1, UPF3B, UQCRB, URB1, USO1, USP16, VBP1, VCL, VPS35, VPS51, XPNPEP2, XRN1, YES1, YTHDF1, ZC3H15, ZCRB1, ZDHHC6, ZFP36L2, ZMYM1, ZNF215, ZNF22, ZNF638, ZNF644, ZNF677, ZRANB2
